Source: Rummagene, which extracts columns of genes from supplementary tables. Genes are given as human symbols even where the study used another organism, and not in the table's order.

Genes (7): FRMD3 B3GNT7 TSPAN12 ANKRD62 JAK2 GRID2 SORCS2
Column: nutrients-16-00602.nxml-Table_3-Nearby_Genes

Paper: PMC10934498
